Paper: PMC8093986
Source: Rummagene, which extracts columns of genes from supplementary tables. Genes are given as human symbols even where the study used another organism, and not in the table's order.

Column: JCMM-25-4349-s001.docx-0-Relations_between_chemokines_and_expression_of_CELSR3_TISIDB_CD8A_and_CB8B_TIMER_chemokines_prognosis_Kaplan-Meier_plot_in_LUAD
Caption: (SI) and negative control (NC) synthesized by GenePharma (Shanghai, China) are shown in Table **S4**  Supplementary Material  Click here for additional data file
Genes (38): CCL11 CCL13 CCL14 CCL15 CCL16 CCL17 CCL18 CCL19 CCL2 CCL20 CCL21 CCL22 CCL23 CCL24 CCL26 CCL28 CCL3 CCL4 CCL5 CCL7 CCL8 CX3CL1 CXCL1 CXCL10 CXCL11 CXCL12 CXCL13 CXCL14 CXCL16 CXCL17 CXCL2 CXCL3 CXCL5 CXCL6 CXCL8 CXCL9 XCL1 XCL2

Column: JCMM-25-4349-s001.docx-1-Supplementary_Table_2_Relations_between_receptors_and_expression_of_CELSR3_TISIDB_CD8A_and_CB8B_TIMER_receptors_prognosis_Kaplan-Meier_plot_in_LUAD
Caption: (SI) and negative control (NC) synthesized by GenePharma (Shanghai, China) are shown in Table **S4**  Supplementary Material  Click here for additional data file
Genes (14): CCR1 CCR2 CCR3 CCR4 CCR5 CCR6 CCR7 CCR8 CX3CR1 CXCR1 CXCR2 CXCR4 CXCR5 CXCR6
